Paper: PMC11231308
Gene lists read by software from the paper's tables and supplementary files (Rummagene). Names were converted to human gene symbols, whatever the organism studied; row order is not kept.

Column: 41598_2024_Article_59953.nxml-Table_4-Component
Genes (7): NLGN1 NLGN3 NRXN1 SYT13 SYT2 SYT6 SYT9

Column: 41598_2024_Article_59953.nxml-Table_5-Component; 41598_2024_Article_59953.nxml-Table_9-Gene_name
Genes (6): DLL4 DTX1 JAG1 MAML2 NOTCH2 NOTCH4

Column: 41598_2024_Article_59953.nxml-Table_6-Component
Genes (8): MYOM1 MYOM2 NEO1 NTN4 SYNE1 TTC3 TTN UNC5B

Column: 41598_2024_Article_59953.nxml-Table_7-Component
Genes (14): AHNAK ANK1 ANK2 CCDC18 CEP120 CHL1 DMD EHD2 GALK2 L1CAM NBPF1 NBPF3 NFASC TNS1

Column: 41598_2024_Article_59953.nxml-Table_8-Gene_name
Genes (9): BRCA1 BRCA2 NLGN1 NLGN3 NRXN1 SYT13 SYT2 SYT6 SYT9

Column: 41598_2024_Article_59953.nxml-Table_10-Gene_name
Genes (10): BRCA1 BRCA2 MYOM1 MYOM2 NEO1 NTN4 SYNE1 TTC3 TTN UNC5B

Column: 41598_2024_Article_59953.nxml-Table_11-Gene_name
Genes (16): AHNAK ANK1 ANK2 BRCA1 BRCA2 CCDC18 CEP120 CHL1 DMD EHD2 GALK2 L1CAM NBPF1 NBPF3 NFASC TNS1
